Paper: PMC9133127
Gene lists read by software from the paper's tables and supplementary files (Rummagene). Names were converted to human gene symbols, whatever the organism studied; row order is not kept.

Column: NIHMS1778910-supplement-Table_S3.txt--DLPFC_pcHiC_gene
Caption: models ranging from 4 to 43 peaks with median AUCs >0.9 (Supplemental Figure 2A,B, **Table S3**)
Genes (782): ABCC12, ACAP3, ACHE, ACTL6A, ADAMTS1, ADAMTS17, ADCK2, ADCY2, ADCY9, ADCYAP1R1, ADORA2A, AGBL3, AGBL4, AGK, AGO2, AGPAT3, AGTPBP1, AJAP1, ALDH3A1, ALDH3A2, AMH, AMN, AMN1, ANAPC16, ANKH, ANKRD1, ANKS6, ANKUB1, AP1S1, AP2A2, AP2S1, APBA2, APCDD1, APOA5, APOBEC3C, APOBEC3D, APOBEC4, APP, AQP4, ARFGEF2, ARHGAP44, ARHGAP5, ARK2C, ARK2N, ARL4C, ARMC10, ARMS2, ARNT2, ARTN, ASCC1, ASCC2, ASPHD1, ATAD3A, ATN1, ATP11A, ATP2B1, ATP2B2, ATP5MJ, ATP5PF, ATP6V1E1, ATP8A1, ATXN1, ATXN7, ATXN7L2, AUTS2, B4GALT2, BAALC, BACH2, BAD, BAG5, BCL2L1, BCL2L13, BCL9L, BEGAIN, BEST1, BFSP1, BID, BOD1, BOK, BPIFC, BRINP2, BSN, BTAF1, C10orf105, C11orf86, C11orf91, C12orf42, C18orf32, C1QL3, C1QTNF6, C1R, C1S, C1orf105, C2CD2L, C3orf49, C9orf153, CACNA2D2, CACNG2, CADM4, CALR, CAMK2N1, CAPN15, CARMIL3, CASTOR1, CATSPERZ, CBS, CCDC102B, CCDC122, CCDC125, CCDC126, CCDC87, CCL7, CCL8, CCN4, CCPG1, CCS, CCT8, CCT8L2, CD163L1, CD248, CD9, CDH23, CDH9, CDK8, CELA3B, CELF4, CEMIP, CENATAC, CEP104, CEP128, CEP290, CFAP184, CFAP276, CFAP410, CFAP73, CHCHD3, CHD2, CHD9, CHID1, CHKB, CHST12, CIMIP6, CLDN15, CLDN23, CLDN5, CLEC11A, CLEC3A, CLIC6, CLN6, CLSTN2, CLTCL1, CNIH2, COA8, CPPED1, CPT1B, CPTP, CRADD, CRB2, CREM, CSMD1, CSTB, CTDSPL, CTSF, CUX1, CXCR5, CYFIP1, CYTL1, DCAF4, DCTD, DDHD1, DDX17, DDX27, DECR2, DENND2A, DENND3, DEPDC4, DEPDC5, DFFB, DGCR6, DGKG, DHX8, DIABLO, DIP2C, DLGAP4, DLL1, DMAC1, DNAJC21, DNAJC28, DNAJC4, DNAJC7, DNM1L, DOP1B, DPAGT1, DPH2, DPP3, DRC10, DSTN, DTNA, DUSP1, DUSP4, ECH1, EDC3, EDRF1, EEPD1, EGFR, EHF, ELAPOR1, ELAVL2, ELAVL4, ELFN2, ELP2, EMC9, EML1, ENKUR, ENO2, ENOX1, EP300, EPC2, EPO, EPYC, ERH, ERICH1, ESRRA, ESS2, ETFBKMT, ETV4, ETV5, EVA1C, EVC, EVC2, F13A1, F3, FADS1, FADS3, FAM120B, FAM184A, FAM193A, FARP2, FARSA, FBXL13, FGL1, FHIP2A, FICD, FIS1, FNDC9, FOXR1, FST, FTH1, FZD2, FZD5, G6PC3, GAB2, GAB4, GABBR2, GABPA, GABRA1, GABRA6, GABRG2, GAD2, GALNT12, GALNT16, GALNT17, GALNT18, GAPDH, GARNL3, GASK1A, GATD3, GBX2, GDNF, GDPD3, GET3, GGCT, GHRHR, GJD4, GLCCI1, GLG1, GMPR, GNA12, GNA14, GNAQ, GNG7, GPR132, GPR158, GPR35, GPR37, GPR61, GPT2, GRID2, GSE1, GTF3C3, H2AX, HACD1, HCAR3, HDAC4, HDHD5, HECTD1, HECTD2, HECW1, HELQ, HERPUD2, HHAT, HINFP, HIVEP1, HMBS, HNMT, HS6ST1, HSF2BP, HSPB9, HSPG2, HTR3B, HTRA1, HUNK, HYOU1, ICA1, IER5L, IFNAR1, IFNGR2, IFT27, IGF1R, IL1R1, INHBA, INPP5A, INTS11, IPO13, IQCF5, IQSEC1, IRF2BP2, IRF9, ISM1, ISX, ITGB2, ITPK1, JAG1, JARID2, JUNB, KAT2A, KAZN, KCNB1, KCND3, KCNJ16, KCNJ4, KCNK4, KCNMA1, KCNQ3, KCTD1, KCTD17, KCTD4, KDELR3, KDM1B, KIAA1328, KIAA1671, KIF13B, KIF27, KIF2B, KIF5C, KIRREL1, KLC1, KLF3, KLHL3, KLHL32, KLK15, KRTAP10-5, LACC1, LAMP5, LARGE1, LBH, LDLRAD4, LGALS12, LIF, LIMCH1, LIMK2, LINGO1, LINGO3, LITAF, LMBRD1, LMBRD2, LMX1B, LPCAT1, LPIN2, LPIN3, LRFN4, LRFN5, LRGUK, LRRC28, LRRC4B, LRRC8D, LSM12, LSM7, LYSMD2, MACROD1, MAML3, MAN1C1, MAN2B2, MAP1LC3B2, MAPK3, MAPK8IP2, MAPRE2, MAST1, MAST4, MATN2, MBD5, MBNL2, MBOAT4, MED10, MEDAG, MEI1, METAP2, MGAT3, MICAL3, MIOS, MIS18A, MKLN1, MLF2, MLX, MMP17, MOGAT3, MORC2, MPST, MRFAP1, MRM2, MRPL11, MRPL42, MRPS18C, MRPS31, MRPS33, MT1G, MT1H, MTCH1, MTCL2, MTERF4, MVB12B, MYCBP2, MYEOV, MYL12B, MYLK3, MYOM1, MYT1L, MZT2B, NAA35, NAA40, NACC2, NAPG, NAT16, NBPF15, NCBP2, NCF4, NCOA2, NCOA7, NCOR2, NCS1, NDUFB2, NEBL, NEK9, NEURL1B, NHLRC3, NKIRAS2, NME9, NPAS1, NPTXR, NR1H2, NRN1, NRXN2, NSG2, NTRK2, NUDT1, NUDT22, NXPH2, OC90, OCA2, OLIG1, OR1L6, ORC4, OTULIN, OTULINL, OXA1L, PACRGL, PAM16, PARD6G, PARP11, PASK, PCBP3, PCF11, PCNX1, PDE10A, PDE11A, PDE2A, PDE4D, PDE9A, PDGFRL, PDXK, PEAK3, PELI3, PEMT, PEPD, PEX26, PFDN4, PFKFB3, PHF10, PHF11, PHLDA1, PI16, PI4K2B, PICALM, PIERCE2, PIEZO2, PIGC, PIGO, PIGZ, PIK3IP1, PKMYT1, PLAAT2, PLAAT3, PLAUR, PLOD3, PLXNC1, PNOC, POFUT2, POLR1E, POM121L12, POMK, POU1F1, POU3F2, PPP1R14C, PPP1R26, PPP1R7, PPP2R2C, PPP4C, PRAMEF2, PRCD, PRDM12, PRDX5, PREX1, PRKAR1A, PRKCE, PRND, PROSER1, PRR14L, PRRX2, PRTFDC1, PSMA5, PSMD12, PSME2, PTK2, PTPN1, PTPN18, PTPRE, PTPRG, PTPRJ, PUSL1, PVALB, PWP2, QTMAN, RAB11FIP3, RAB30, RAB3B, RAB3IL1, RAD18, RAI14, RAN, RANBP1, RAP2A, RARA, RASAL1, RBM14, RBM14-RBM4, RBM23, RBM4, RBM4B, RBP1, RCAN1, RCE1, RCOR1, RD3L, RELA, RFESD, RHEB, RHOU, RIMBP2, RIN1, RNF175, RNF185, RNF31, RNF4, RNF6, RNLS, RPS25, RRP1, RRP1B, RTBDN, RTCB, SCAF4, SCN8A, SCP2D1, SCRG1, SCYL2, SDAD1, SDC2, SDIM1, SDK2, SELENON, SEMA4D, SEMA5A, SEPSECS, SERPINE1, SETD5, SEZ6L2, SGO1, SH2B2, SH3GL2, SH3RF3, SHANK1, SHH, SHISA9, SIK1, SIK3, SKIDA1, SKOR2, SKP2, SLC10A2, SLC14A2, SLC19A1, SLC1A3, SLC25A1, SLC25A15, SLC25A39, SLC29A2, SLC2A13, SLC39A3, SLC39A6, SLCO3A1, SMOC1, SMPD4, SNAI2, SNRPA1, SNRPB2, SNX6, SORBS1, SORCS2, SOX1, SOX10, SPATA6L, SPINDOC, SPOCK2, SREK1, SRGAP1, SRGAP3, SSTR3, STAB2, STIP1, STK38L, STMND1, STRBP, STXBP6, SUMO3, SUN3, SYCE3, SYNDIG1, SYT13, TADA2B, TAF13, TAFA5, TARS3, TAS1R3, TBC1D2, TBC1D9, TBCCD1, TBX6, TDRD9, TDRP, TENT2, TEX29, TFRC, THNSL1, THOC7, THUMPD3, TIAM1, TLCD3A, TLE2, TMEM114, TMEM121B, TMEM131, TMEM132B, TMEM144, TMEM14A, TMEM151A, TMEM158, TMEM167B, TMEM242, TMEM250, TMEM45B, TMEM50B, TMEM65, TMEM98, TMOD2, TMPRSS6, TMPRSS9, TMTC3, TMX3, TNFRSF19, TNK2, TNPO2, TOMM20, TOR1B, TOX2, TPCN1, TPGS2, TPMT, TRAM1, TRAP1, TRAPPC4, TRIB2, TRIM36, TRIM56, TRIO, TRIR, TRMT112, TRPT1, TSC22D2, TSG101, TSHZ2, TSPAN3, TST, TTC23, TTC23L, TTR, TXNDC2, TXNL1, U2AF1, UEVLD, UFSP1, UGGT1, UMAD1, UPK2, UPK3A, URAD, URB1, USP34, VAPA, VEGFB, VGF, VPS53, WDFY1, WDR7, WDR91, WNK2, WNT5A, WNT7B, WWOX, XRCC3, YIF1A, YPEL3, YWHAH, ZBP1, ZBTB16, ZDHHC14, ZER1, ZFYVE21, ZHX3, ZIC1, ZNF133, ZNF174, ZNF205, ZNF217, ZNF24, ZNF263, ZNF331, ZNF347, ZNF385C, ZNF430, ZNF503, ZNF556, ZNF706, ZNF714, ZNF77, ZNF771, ZNF782, ZNF785, ZNF880, ZNHIT1, ZSCAN10, ZSCAN30, ZSCAN32

Column: NIHMS1778910-supplement-Table_S2.txt--GREAT_gene1
Caption: versus controls, with 388 peaks showing statistically significant differences (PBonf. < 1×10−7) (Figure 1B,C, **Table S2**)
Genes (248): ACYP2, ADAMTS9, ADRA1D, ADTRP, AHRR, AKTIP, ANKH, ANKRD28, APOBEC4, APOL5, ARFGAP3, ARHGAP22, ARRDC3, ASAP1, ASAP2, ASTN1, ASXL3, ATXN1, B4GALT3, BAALC, BCL11A, BOD1L2, C1orf115, CA12, CACNB2, CADM1, CAMK1D, CAMK1G, CAPN13, CAPN3, CCND1, CDH6, CDS1, CHN2, CHRDL1, CITED1, COMMD9, CPQ, CRNKL1, CSF3R, CTSH, CTSL, CTTN, CUL3, CXADR, DAPL1, DAW1, DCDC2C, DNAJC15, DPP6, DUSP10, DUSP4, DUSP6, EDEM1, EDEM3, EDN2, EED, EFCAB10, EFNA5, EGLN3, EGR4, ELF1, ELF2, ENPP5, EPB41L4B, EPS8L3, ERVFRD-1, ETS1, ETV5, FAM120C, FAM135B, FAM13C, FEZF2, FHL2, FRMD6, FRMPD1, GABRG3, GALC, GALNT17, GAREM1, GEM, GJD4, GOLGA6L4, GPR158, GPT2, GRAMD2B, GSK3B, HDIP1, HECTD2, HGSNAT, HHLA1, HMGB4, HRH2, HRH4, HSD17B12, HSPB8, HUNK, ICE1, IFI44, IFNK, IGF1R, IL1R2, IL22, INSC, IRF2BP2, IVNS1ABP, JARID2, KANK4, KAZN, KCNJ11, KCNMA1, KCNS3, KHDRBS3, KIAA1549L, KIF16B, KIF2A, KLF6, KLHL25, KLHL29, KRR1, LDHD, LHX2, LIMD1, LOXHD1, LPCAT1, LRFN2, LRRC4C, LRRTM1, LSM14A, LYPD1, MAN1A1, MAPRE2, MAST4, MC2R, MEDAG, MLLT10, MRPL35, MTHFS, MYOF, NCALD, NDFIP2, NEK6, NFE2L3, NOL11, NPHP4, NPTX2, NR1I2, NRXN3, NTRK2, NTRK3, NUB1, OAS1, OLIG2, OR5AN1, OTULIN, PAXIP1, PDLIM1, PHKB, PHLDA2, PIK3R1, PIRT, PITRM1, PLA2G2A, PLPPR5, PLXNA4, PPP2R5A, PRICKLE1, PRNP, PROK2, PSME4, RAB28, RASA2, RBFOX1, REV1, RIMBP2, RNF113B, RPL30, RTP4, RUMY4, SCAMP5, SCG2, SCGN, SCN8A, SCRT2, SEC11C, SFRP5, SH2D4A, SHC3, SHC4, SLA, SLC14A2, SLC1A2, SLC24A5, SLC30A5, SLC60A2, SLC8A3, SOD3, SORCS3, SORL1, SPATA46, SPOCK1, ST8SIA2, STK17B, SUGCT, SULF1, SUN2, TAB2, TAFA5, TARS1, TBC1D2, TBC1D23, TBC1D5, TBC1D9, TBL1XR1, TGS1, TLE1, TM4SF4, TMCC3, TMEM177, TMEM243, TMPPE, TNR, TNRC6A, TOM1L1, TOPAZ1, TPRA1, TRAM2, TRIB1, TRIB2, TSC22D2, TSHR, TTR, TYW1, UBE3A, UBL3, UNC5D, USP6NL, VCPKMT, VRK1, VSNL1, WASF3, WDFY3, WLS, WSCD2, WWTR1, ZC3H8, ZNF217, ZNF641

Column: NIHMS1778910-supplement-Table_S2.txt--Great_gene2
Caption: versus controls, with 388 peaks showing statistically significant differences (PBonf. < 1×10−7) (Figure 1B,C, **Table S2**)
Genes (220): ABCC12, ABCC8, ABHD5, ACYP2, ADAMTS20, ADAMTS4, ADAMTSL3, ADCK1, ADCY8, ADGRL4, ADGRV1, ADRA1D, AFF3, AGTPBP1, AKAP13, AKR1E2, ALOX5AP, ANP32D, AP1S3, APH1B, ARF6, ASCL4, ATP10A, ATP6V1C1, ATXN7L1, BAIAP2L1, BCAS1, BLID, BUD13, C11orf91, C1orf21, CADPS, CALN1, CARMIL1, CCDC3, CCNY, CCR4, CD180, CD83, CDK8, CDS1, CFAP221, CFAP91, CHCHD3, COL22A1, COLGALT2, COP1, CREB5, CROT, CSF1, CSMD2, CTNNA2, CYP26A1, DAPK1, DENND1A, DNAL4, DOCK10, DPP6, DSG2, DTL, DTNA, ECHDC3, EFHC1, ELAPOR1, ENOX1, EPCIP, EQTN, FAM174B, FBLN7, FBXL7, FER, FSBP, GABBR2, GALNT14, GALNT15, GALNT4, GOLGA7B, GPT2, GRHL2, GRIK3, GTF2A1, HDAC8, HDIP1, HECW2, HHIPL2, HIPK3, HIVEP3, HMCN1, INSM1, ITGB1BP1, KATNAL1, KCNQ3, KCTD15, KIF2B, KLF6, KLHL14, KLHL3, LARS2, LDLRAD3, LGI2, LHX2, LPIN1, MAGI1, MAP4K4, MAPK8, MARK1, MATN2, MED10, MGARP, MINAR1, MIS18A, MPEG1, MRPL36, NAP1L4, NBPF8, NCK2, NCKAP5, NDUFA12, NEBL, NEDD9, NOS1AP, NPR3, NPVF, NR1I2, NRSN1, NSUN6, OCA2, PACSIN2, PAK3, PAMR1, PAPPA2, PAXIP1, PCGF5, PDCD6, PFN2, PGPEP1L, PHLDA1, PIK3R1, PITPNC1, PIWIL1, PKP4, PLA2G5, PLXNA1, PLXNA2, PRDM2, PRNP, PSD3, PSME4, PTPN3, RAI14, RASGRF1, RBBP6, RBFOX2, RCAN2, RDH14, REEP1, REV3L, RHEB, RNF150, RPE65, RPGRIP1L, RPH3A, RPP25, RYBP, S100A7, SARAF, SATB1, SAXO6, SEMA6D, SETBP1, SFXN1, SHANK2, SHISA6, SLC16A9, SLC25A15, SLC4A8, SLC52A3, SLCO3A1, SMC6, SMOC1, SNX7, SORBS1, SPHKAP, SPRY2, SPTSSA, SREK1, SRRM4, SST, ST8SIA5, STK24, STK32B, STMND1, TG, THNSL1, TM4SF4, TMEM130, TMEM170B, TMX1, TOMM20, TOMM5, TPCN2, TRIO, TSPYL5, TTC17, UNC5CL, USP1, UST, WDFY3, WDR7, WNK3, WWTR1, XKR4, XRCC5, ZBTB38, ZFAT, ZNF106, ZNF519, ZNF521, ZNF532, ZNRF1
